Paper: PMC6834319
Gene lists read by software from the paper's tables and supplementary files (Rummagene). Names were converted to human gene symbols, whatever the organism studied; row order is not kept.

Column: ijms-20-04993.nxml--Unnamed_0
Caption: and processed in a Corbett Rotor-Gene 6000 (Qiagen, Hilden, Germany) at individually optimal protocols (**Table 2**)  Primers used for RT-qPCRCaCo-2PPIAGLUT1GLUT2SGLT1Oryctolagus cuniculusβ-actinHPRT1
Genes (5): SLC5A1, SLC2A2, HPRT1, PPIA, SLC2A1
